Gene lists read by software from the paper's tables and supplementary files (Rummagene). Names were converted to human gene symbols, whatever the organism studied; row order is not kept.

Genes (7): CD82, CLIP1, DCUN1D2, LGMN, NUP42, VPS35, ZNF2
Column: mmc4.pdf-0-Condition_2

Paper: PMC11550179
